Paper: PMC6611779
Gene lists read by software from the paper's tables and supplementary files (Rummagene). Names were converted to human gene symbols, whatever the organism studied; row order is not kept.

Column: 41598_2019_46286_MOESM1_ESM.docx-1-Used_NAME
Caption: textural features, matrices were constructed in 3D according to the merging technique (Supplementary Material **1**)  Supplementary material
Genes (7): ABCB1, ABCC2, ABCG2, ALCAM, ALDH1A1, B2M, INHBB
